Paper: PMC11784480
Source: Rummagene, which extracts columns of genes from supplementary tables. Genes are given as human symbols even where the study used another organism, and not in the table's order.

Column: mmc1.pdf-15-Target; mmc3.pdf-30-Target
Genes (14): TUBB3 MAP2 GFAP HOXB4 LHX3 ACTB PAX6 MNX1 ISL1 CHAT EMX2 SOX1 OTX2 SYN1
